Paper: PMC9735362
Gene lists read by software from the paper's tables and supplementary files (Rummagene). Names were converted to human gene symbols, whatever the organism studied; row order is not kept.

Column: ACN3-9-1884-s001.docx-1-Gene_Symbol
Caption: GeneCards (https://www.genecards.org/) were used to screen for genes associated with olfactory function (Table **S1**)  Table S1 Genes associated with olfactory function searching from GeneCards. Table S2. The significant differentially expressed genes associated with olfactory function in the RRA analyses. Figure S1. Heatmap of all differentially expressed genes associated with olfactory function in RRA analyses. Figure S2. Gene Ontology (GO) analyses of all differentially expressed genes associated with olfactory function. (A) bar plot of GO analysis. (B) dot plot of GO analysis. Figure S3. Gene Ontology (GO) analyses of all up‐regulated genes in RRA analyses. (A) bar plot of GO analysis (B) dot plot of GO analysis  Click here for additional data file
Genes (245): ABCA13, ABCC8, ACTB, ACTG1, ACVR2A, ADCYAP1, ADH7, ADRB3, AHI1, ALG8, APOBEC4, ARL13A, ARL6, ASTN1, ATL1, ATP2B2, ATP7A, ATXN10, AWAT2, BAIAP2, BCL11A, BDNF, BEX1, BEX2, BFSP1, BFSP2, BSCL2, BSN, BSX, BUD31, C11orf21, C11orf52, C2CD2L, CA10, CA5A, CA8, CACNB2, CACNG3, CALB1, CALCR, CALM3, CAPN13, CARTPT, CCDC146, CCKBR, CCL25, CCR9, CD1C, CD274, CD5, CD9, CDC42, CDC42EP5, CER1, CHRM1, CISD1, CNGB3, COLQ, COQ4, CPLX1, CRH, CRMP1, CRY2, CSN3, CSNK2A1, CSTF3, CXCL9, CYP1A2, DAPL1, DGUOK, DYNC1I1, EFHB, EPB41L1, FAM9A, FEZF1, FGF12, FGF13, FGF17, FXYD6, FXYD7, GABARAPL1, GABBR1, GABRG2, GAD1, GJA8, GLP2R, GNAI3, GNG7, GOT2, GPC3, GPI, GPR139, GPR173, GPR55, GRIA2, GRIN2A, GRK4, HCAR2, HTR3A, HTR4, IAPP, IFT52, JUN, KALRN, KCNG3, KCNK4, KDM5B, KIAA0513, KLC1, KPNA1, KRAS, LPL, LRG1, LRGUK, LRRC23, MAPK9, MAPT, MDH2, MEIS3, MICAL2, MPPED2, MUC15, MYO9A, NCAPD3, NLRP3, NPAS4, NPY5R, NRN1, NRN1L, NRXN1, NTF4, NTS, NUDT6, NUS1, NXNL2, ODAM, OLFM1, OLIG2, OPA1, OR13C4, OR13F1, OR1J2, OR1L4, OR2J2, OR2L8, OR3A3, OR4C16, OR4F16, OR4F3, OR4K14, OR4K5, OR4N2, OR4N4, OR4P4, OR5AU1, OR5B21, OR5H1, OR5H6, OR5J2, OR5M10, OR6C6, OR6C68, OR6C76, OR7A10, OR8D2, OXT, P2RY4, PAK1, PANX1, PAX5, PCLO, PCSK1, PDE1A, PDGFC, PEX11B, PEX16, PGC, PLEKHG5, POLD4, POSTN, PPEF1, PTK2B, PTPRU, RBM3, RCAN2, REV3L, RGS7, ROBO2, RPH3A, RPLP2, RTN3, RTN4, RXFP2, SAC3D1, SCG5, SCN2A, SCN2B, SDHA, SHANK2, SLC12A3, SLC12A5, SLC37A1, SLC8A2, SLC9A3, SLCO1B3, SNAP25, SNX10, SRC, SRD5A3, SST, SSTR1, SSTR4, STX1A, STXBP1, SYNE1, SYNPO, SYP, TAC1, TAS2R30, TBX4, TCN1, TFCP2L1, TGFB2, TMEM17, TP53I11, TRAPPC10, TSPAN7, TTC19, TTC8, TUBA4A, TUBB2A, TUBB3, UCHL1, VAMP2, VIP, VPS13A, WFDC2, WFDC8, ZNF141, ZNF214, ZNF215, ZNF365, ZNF648, ZNHIT3, ZSCAN4
